Gene lists read by software from the paper's tables and supplementary files (Rummagene). Names were converted to human gene symbols, whatever the organism studied; row order is not kept.

Genes (5): IL6, MAPK8, MAPK9, MT-CO2, TNF
Column: molecules-27-03076.nxml--Gene
Caption: β-actin were synthesized by Sangon Biotech (Shanghai, China) and their sequences are listed in **Table 1**  Primer sequences for qPCRJNK1JNK2IL-1βIL-6IL-8IL-12βTNF-aCOX2β-actin

Paper: PMC9147000
